Paper: PMC12715922
Gene lists read by software from the paper's tables and supplementary files (Rummagene). Names were converted to human gene symbols, whatever the organism studied; row order is not kept.

Column: 13073_2025_1582_MOESM2_ESM.xlsx-Table_S5-Unnamed_6
Genes (74): ACADM ACTA1 ACTG2 ACVRL1 AFG3L2 ALPL ANXA11 ATP7B BTD CACNA1S CAPN3 CBS CDKL5 CHD4 CLCN1 COL6A1 COL6A2 CPOX CPT2 CRYAB DEPDC5 ENG FUS GAA GBA1 GDAP1 GRIA4 GRIN2A GRN HARS1 HCN2 HEPACAM HMBS HSPB1 HTRA1 INF2 KCNT1 KIF5A LRRK2 LRSAM1 MCCC2 MECP2 MFN2 MME MYH2 MYH7 NAGLU NEFL NOTCH3 PABPN1 PDE8B POLG POLRMT PRKCG PRKN PRRT2 PTEN PYGM RRM2B RYR1 SCN4A SCN9A SH3TC2 SLC20A2 SORD SPG7 SQSTM1 SYNE1 SYNGAP1 TBK1 TOR1A TREX1 TTN WDR45

Column: 13073_2025_1582_MOESM2_ESM.xlsx-Table_S6-Unnamed_2
Genes (1664): AAAS AARS1 AARS2 ABAT ABCA1 ABCA2 ABCB11 ABCB4 ABCB7 ABCD1 ABCD4 ABHD12 ABHD16A ABHD5 ACAD9 ACADM ACADSB ACADVL ACAT1 ACBD5 ACBD6 ACER3 ACO2 ACOX1 ACOX2 ACP5 ACTA1 ACTA2 ACTB ACTG1 ACTG2 ACTL6B ACTN2 ACVR1 ACVRL1 ACY1 ADA ADAM22 ADAR ADARB1 ADCY5 ADGRG1 ADNP ADPRS ADSL ADSS1 AFF3 AFG2A AFG2B AFG3L2 AGA AGK AGL AGMO AGO1 AGPS AGTPBP1 AGXT AHCY AHI1 AIFM1 AIMP1 AKR1D1 AKT1 AKT3 ALAS2 ALDH18A1 ALDH3A2 ALDH4A1 ALDH5A1 ALDH6A1 ALDH7A1 ALDOA ALDOB ALG1 ALG11 ALG12 ALG13 ALG14 ALG3 ALG6 ALG8 ALG9 ALKBH8 ALPL ALS2 AMACR AMFR AMN AMPD2 AMT ANGPTL6 ANK2 ANKRD11 ANKRD17 ANO10 ANO3 ANO5 ANXA11 AOPEP AP1G1 AP1S1 AP1S2 AP2M1 AP3B2 AP4B1 AP4E1 AP4M1 AP4S1 AP5Z1 APC2 APOA1 APP APTX ARF1 ARF3 ARFGEF1 ARFGEF2 ARFGEF3 ARG1 ARHGEF9 ARID1A ARID1B ARL13B ARL6IP1 ARSA ARSB ARSK ARSL ARV1 ARX ASAH1 ASCC1 ASCC3 ASH1L ASL ASNS ASPA ASPM ASS1 ASTN1 ASXL3 ATAD1 ATAD3A ATCAY ATG7 ATIC ATL1 ATL3 ATM ATN1 ATP13A2 ATP1A1 ATP1A2 ATP1A3 ATP2A1 ATP2B1 ATP2B2 ATP5F1D ATP5F1E ATP5MC3 ATP5PO ATP6AP1 ATP6V0A1 ATP6V0A2 ATP6V0C ATP6V1A ATP6V1B2 ATP7A ATP7B ATP8A2 ATP8B1 ATRX AUH B3GALNT2 B3GALT6 B3GAT3 B3GLCT B4GALNT1 B4GALT1 B4GALT7 B4GAT1 BAAT BAG3 BAP1 BBS1 BCAP31 BCAS3 BCKDHA BCKDHB BCKDK BCS1L BICD2 BIN1 BLTP1 BMP6 BOLA3 BORCS8 BPTF BRAF BRAT1 BSCL2 BSN BTD C12orf57 C19orf12 C1QBP C2orf69 CA2 CA5A CA8 CACNA1A CACNA1B CACNA1C CACNA1D CACNA1E CACNA1G CACNA1I CACNA1S CACNA2D1 CACNA2D2 CAD CAMK2A CAMK2B CAMK4 CAMSAP1 CAMTA1 CAPN1 CAPN3 CAPRIN1 CARS2 CASK CASQ1 CASR CAT CAV3 CAVIN1 CBL CBLIF CBS CBY1 CC2D2A CCDC82 CCDC88A CCDC88C CCM2 CD59 CDK13 CDK19 CDKL5 CELF2 CEP290 CEP41 CEP85L CERS1 CERT1 CFL2 CHCHD10 CHCHD2 CHD2 CHD3 CHD4 CHD5 CHKA CHKB CHMP2B CHRNA2 CHRNA4 CHRNB2 CHST14 CHST3 CHST6 CHSY1 CIC CISD2 CLCN1 CLCN2 CLCN3 CLCN4 CLCN6 CLDN11 CLDN5 CLN3 CLN5 CLN6 CLN8 CLP1 CLPB CLPP CLTC CNKSR2 CNNM2 CNOT9 CNPY3 CNTN2 CNTNAP1 CNTNAP2 COA6 COA7 COA8 COASY COG1 COG4 COG5 COG6 COG7 COG8 COL12A1 COL18A1 COL3A1 COL4A1 COL4A2 COL6A1 COL6A2 COL6A3 COLGALT1 COQ2 COQ4 COQ6 COQ7 COQ8A COQ8B COQ9 COX10 COX11 COX15 COX20 COX6A1 COX6A2 COX6B1 COX7B COXFA4 CP CPLANE1 CPLX1 CPOX CPSF3 CPT1A CPT1C CPT2 CRADD CREBBP CRELD1 CRLS1 CRPPA CRYAB CSF1R CSGALNACT1 CSNK2A1 CSNK2B CSTB CTBP1 CTC1 CTDP1 CTNNA2 CTNS CTSA CTSC CTSD CTSF CTSK CTU2 CUBN CUL4B CUX2 CWF19L1 CYC1 CYFIP2 CYP27A1 CYP2U1 CYP7B1 D2HGDH DAG1 DARS1 DARS2 DBH DBT DCAF17 DCTN1 DCX DDC DDHD1 DDHD2 DDX3X DEAF1 DEGS1 DENND5A DENND5B DEPDC5 DES DGUOK DHCR24 DHCR7 DHDDS DHFR DHH DHODH DHPS DHTKD1 DHX16 DHX30 DHX9 DIAPH1 DLAT DLD DLG4 DLL1 DMD DMXL2 DNA2 DNAJB2 DNAJB4 DNAJB6 DNAJC12 DNAJC19 DNAJC3 DNAJC30 DNAJC5 DNAJC6 DNM1 DNM1L DNM2 DNMT1 DOCK3 DOCK7 DOHH DOK7 DOLK DPAGT1 DPM1 DPM2 DPM3 DPYD DPYS DRP2 DST DYNC1H1 DYRK1A DYSF EARS2 EBF3 ECHS1 ECM1 EDEM3 EEF1A2 EEF1B2 EFTUD2 EGR2 EHMT1 EIF2AK2 EIF2B1 EIF2B2 EIF2B3 EIF2B4 EIF2B5 EIF2S3 EIF3F EIF4A2 ELAC2 ELOVL1 ELOVL4 ELOVL5 ELP1 EMC1 EMC10 EMD EML1 ENG ENO3 ENTPD1 EOGT EPG5 EPM2A EPRS1 ERCC4 ERCC6 ERCC8 ERLIN1 ERLIN2 ESAM ETFA ETFB ETFDH ETHE1 EXOC7 EXOSC3 EXOSC5 EXOSC8 EXOSC9 EXT1 EXT2 EXTL3 FA2H FAH FAM111A FAM111B FAM20C FAR1 FARS2 FARSA FARSB FASTKD2 FAT2 FBLN5 FBP1 FBXL4 FBXO11 FBXO28 FBXO7 FCSK FDFT1 FDX2 FDXR FGD4 FGF12 FGF13 FGF14 FGFR3 FH FHL1 FICD FIG4 FITM2 FKBP14 FKRP FKTN FLAD1 FLNA FLNC FLVCR1 FMO3 FOLR1 FOXG1 FOXP1 FOXRED1 FRMD5 FRRS1L FTCD FTH1 FTL FUCA1 FUS FUT8 FXN FXR1 FZR1 G6PC1 G6PC3 GAA GABBR2 GABRA1 GABRA2 GABRA3 GABRA5 GABRB1 GABRB2 GABRB3 GABRD GABRG2 GAD1 GALC GALE GALK1 GALM GALNS GALNT2 GALNT3 GALT GAMT GAN GARS1 GATA3 GATM GBA1 GBA2 GBE1 GBF1 GCDH GCH1 GCLC GCM2 GCSH GDAP1 GDAP2 GEMIN5 GFAP GFER GFM1 GFM2 GFPT1 GGPS1 GJA1 GJB1 GJC2 GK GLA GLB1 GLDC GLI3 GLRA1 GLRA2 GLRB GLRX5 GLS GLUD1 GLUL GLYCTK GM2A GMPPA GMPPB GNAI1 GNAL GNAO1 GNAQ GNAS GNB1 GNB4 GNB5 GNE GNMT GNPAT GNPTAB GNPTG GNS GOLGA2 GORAB GOSR2 GOT2 GPAA1 GPD1 GPHN GPRC5B GPT2 GRIA2 GRIA3 GRIA4 GRID2 GRIK2 GRIN1 GRIN2A GRIN2B GRIN2D GRM1 GRM7 GRN GSN GSS GTPBP2 GTPBP3 GUCY1A1 GUSB GYG1 GYS1 GYS2 H3-3A H3-3B HAAO HACD1 HACE1 HADH HADHA HADHB HAMP HARS1 HARS2 HAX1 HCCS HCFC1 HCN1 HCN2 HECW2 HEPACAM HERC2 HEXA HEXB HFE HGD HGSNAT HIBCH HID1 HIKESHI HINT1 HIVEP2 HJV HK1 HLCS HMBS HMGCL HMGCR HMGCS2 HNRNPA1 HNRNPA2B1 HNRNPDL HNRNPH2 HNRNPR HNRNPU HPCA HPD HPDL HPS1 HRAS HS2ST1 HSD17B10 HSD17B4 HSD3B7 HSPB1 HSPB8 HSPD1 HTRA1 HTRA2 HYCC1 IARS2 IBA57 IDH2 IDH3A IDS IDUA IER3IP1 IFIH1 IGHMBP2 IKBKG IMPDH2 INF2 INPP5E INPP5K IQSEC2 IRF2BPL ISCA1 ISCA2 ISCU ISG15 ITGA7 ITM2B ITPA ITPR1 ITPR3 JAG1 JAG2 JAM2 JAM3 KANSL1 KARS1 KAT5 KAT6A KAT8 KBTBD13 KCNA1 KCNA2 KCNA3 KCNB1 KCNC1 KCNC2 KCNC3 KCND2 KCND3 KCNH1 KCNH5 KCNJ10 KCNJ11 KCNJ2 KCNK4 KCNMA1 KCNN2 KCNQ2 KCNQ3 KCNQ5 KCNT1 KCNT2 KCTD17 KCTD3 KCTD7 KDM4B KDM5C KIDINS220 KIF1A KIF1C KIF2A KIF5A KIF5C KIF7 KLC2 KLHL20 KLHL40 KLHL41 KMT2B KMT2D KMT2E KPNA3 KPTN KRAS KRIT1 KY KYNU L1CAM L2HGDH LAMA1 LAMA2 LAMB1 LAMC3 LAMP2 LARGE1 LARS1 LARS2 LBR LCT LDB3 LDHA LETM1 LFNG LGI1 LIAS LIG3 LIPA LIPT1 LIPT2 LITAF LMBRD1 LMBRD2 LMNA LMNB1 LMOD3 LNPK LONP1 LPIN1 LRPPRC LRRK2 LRSAM1 LSS LYRM7 LYST MACF1 MADD MAF MAG MAGT1 MAN1B1 MAN2B1 MANBA MAOA MAP1B MAP2K1 MAP2K2 MAP3K20 MAPK8IP3 MAPT MARS2 MAST1 MAST3 MAST4 MAT1A MATR3 MB MBD5 MBOAT7 MCCC1 MCCC2 MCEE MCM3AP MCOLN1 MDH2 MECP2 MECR MED11 MED12 MED13L MED17 MED27 MEF2C MEGF10 MFF MFN2 MFSD8 MGAT2 MGME1 MICOS13 MICU1 MINPP1 MIPEP MKS1 MLC1 MLIP MLYCD MMACHC MMADHC MME MOCS1 MOCS2 MOGS MORC2 MPDU1 MPI MPV17 MPZ MRE11 MRM2 MRPL3 MRPL39 MRPL44 MRPS2 MRPS22 MRPS23 MRPS34 MSMO1 MSTO1 MTCL1 MTFMT MTHFR MTHFS MTM1 MTMR2 MTO1 MTOR MTPAP MTR MTRFR MTRR MTTP MVK MYBPC1 MYCBP2 MYH14 MYH2 MYH3 MYH7 MYL2 MYMK MYO18B MYOD1 MYORG MYOT MYPN MYT1L NAA10 NAA60 NACC1 NADK2 NAGA NAGLU NAPB NARS1 NARS2 NAXD NAXE NBEA NCDN NDE1 NDRG1 NDST1 NDUFA1 NDUFA10 NDUFA12 NDUFA13 NDUFA2 NDUFA6 NDUFA9 NDUFAF1 NDUFAF2 NDUFAF3 NDUFAF4 NDUFAF5 NDUFAF6 NDUFAF8 NDUFB10 NDUFB11 NDUFB3 NDUFB8 NDUFS1 NDUFS2 NDUFS3 NDUFS4 NDUFS6 NDUFS7 NDUFS8 NDUFV1 NDUFV2 NEB NEDD4L NEFH NEFL NEK1 NEMF NEU1 NEUROD2 NEXMIF NFS1 NFU1 NGF NGLY1 NHLRC1 NIPA1 NKX2-1 NKX6-2 NOTCH1 NOTCH3 NOVA2 NPC1 NPC2 NPHP1 NPRL2 NPRL3 NPTX1 NR4A2 NRROS NRXN1 NSD1 NSDHL NSRP1 NT5C2 NT5C3A NTRK1 NTRK2 NUBPL NUDT2 NUP214 NUS1 OAT OBSCN OCLN OFD1 OGDH OGDHL OGT OPA1 OPA3 OPHN1 OPTN ORAI1 OSGEP OTUD6B OXCT1 OXR1 P4HTM PABPC1 PABPN1 PACS1 PACS2 PAFAH1B1 PAH PAK1 PANK2 PARK7 PARP6 PARS2 PAX6 PAX7 PC PCCA PCCB PCDH12 PCDH19 PCDHGC4 PCK1 PCYT2 PDCD10 PDE10A PDE2A PDE8B PDGFB PDGFRB PDHA1 PDHB PDHX PDK3 PDP1 PDSS1 PDSS2 PDXK PDYN PEPD PET100 PEX1 PEX10 PEX11B PEX12 PEX13 PEX14 PEX16 PEX19 PEX2 PEX26 PEX3 PEX5 PEX6 PEX7 PFKM PFN1 PGAM2 PGAP2 PGAP3 PGK1 PGM1 PGM2L1 PGM3 PHACTR1 PHF6 PHGDH PHKA1 PHKA2 PHKB PHKG2 PHYH PI4K2A PI4KA PIDD1 PIEZO2 PIGA PIGB PIGC PIGG PIGH PIGK PIGL PIGN PIGO PIGP PIGQ PIGS PIGT PIGU PIGV PIGW PIK3CA PIK3R2 PINK1 PIP5K1C PITRM1 PLA2G6 PLAA PLAAT3 PLCB1 PLEC PLEKHG5 PLK1 PLP1 PLPBP PLXNA1 PMM2 PMP2 PMP22 PMPCA PMPCB PNKD PNKP PNP PNPLA2 PNPLA6 PNPLA8 PNPO PNPT1 POGLUT1 POLG POLG2 POLR1C POLR3A POLR3B POLRMT POMGNT1 POMGNT2 POMK POMT1 POMT2 POPDC1 POPDC3 POR POU4F1 PPA2 PPCS PPFIA3 PPFIBP1 PPIL1 PPOX PPP1R21 PPP1R3F PPP2CA PPP2R1A PPP2R3C PPP2R5D PPP3CA PPT1 PRDM12 PRDX3 PREPL PRKAG2 PRKCG PRKN PRKRA PRMT7 PRNP PRODH PRORP PRPF8 PRRT2 PRUNE1 PRX PSAP PSAT1 PSEN1 PSEN2 PSPH PTCD3 PTEN PTPN23 PTRH2 PTRHD1 PTS PUM1 PURA PUS1 PUS3 PYCR1 PYCR2 PYGL PYGM PYROXD1 QARS1 QDPR QRSL1 RAB11B RAB18 RAB39B RAB3GAP2 RAB5C RAC3 RAI1 RALA RALGAPA1 RANBP2 RARS1 RARS2 RASA1 RBCK1 RBFOX1 RBP4 REEP1 REEP2 RELN RERE RETREG1 RFT1 RHOBTB2 RMND1 RNASEH1 RNASEH2A RNASEH2B RNASEH2C RNASET2 RNF113A RNF13 RNF170 RNF213 RNF216 RNF220 RNH1 ROGDI RORA RORB RPGRIP1L RPH3A RPIA RPS6KA3 RRM2B RTN2 RTN4IP1 RTTN RUBCN RXYLT1 RYR1 SACS SAMD9L SAMHD1 SAR1B SARS1 SARS2 SART3 SATB1 SATB2 SBF1 SBF2 SC5D SCAF4 SCAMP5 SCARB2 SCN10A SCN11A SCN1A SCN1B SCN2A SCN3A SCN4A SCN8A SCN9A SCO1 SCO2 SCYL1 SDHA SDHB SDHD SEC23B SELENON SEMA6B SEPSECS SEPTIN9 SERAC1 SERPINI1 SETBP1 SETD1A SETD1B SETD5 SETX SFXN4 SGCA SGCB SGCD SGCE SGCG SGSH SH3TC2 SHH SHMT2 SHQ1 SHROOM4 SI SIGMAR1 SIL1 SLC10A1 SLC10A7 SLC11A2 SLC12A5 SLC12A6 SLC13A3 SLC13A5 SLC16A1 SLC16A2 SLC17A5 SLC18A2 SLC19A2 SLC19A3 SLC1A2 SLC1A3 SLC1A4 SLC20A2 SLC22A5 SLC25A1 SLC25A12 SLC25A15 SLC25A19 SLC25A20 SLC25A22 SLC25A24 SLC25A26 SLC25A3 SLC25A32 SLC25A36 SLC25A38 SLC25A4 SLC25A42 SLC25A46 SLC2A1 SLC2A10 SLC2A2 SLC30A10 SLC30A9 SLC32A1 SLC35A1 SLC35A2 SLC35A3 SLC35C1 SLC35D1 SLC37A4 SLC38A3 SLC39A14 SLC39A4 SLC39A8 SLC40A1 SLC44A1 SLC46A1 SLC52A2 SLC52A3 SLC5A1 SLC5A6 SLC5A7 SLC6A1 SLC6A19 SLC6A3 SLC6A5 SLC6A8 SLC9A6 SLITRK2 SMAD4 SMARCA2 SMARCB1 SMARCC2 SMC1A SMCHD1 SMPD1 SMPX SMS SNAP25 SNAP29 SNAPC4 SNCA SNX14 SNX27 SOD1 SORD SOX10 SOX6 SPART SPAST SPEG SPG11 SPG21 SPG7 SPR SPTAN1 SPTBN1 SPTBN2 SPTBN4 SPTLC1 SPTLC2 SQSTM1 SRD5A3 SS18L1 SSBP1 SSR4 ST3GAL3 ST3GAL5 STAB1 STAC3 STAG1 STAMBP STAT2 STIM1 STN1 STRADA STS STT3A STUB1 STX1A STX1B STXBP1 SUCLA2 SUCLG1 SUFU SUMF1 SUOX SURF1 SVBP SYN1 SYNE1 SYNGAP1 SYNJ1 SYT1 SYT2 SZT2 TACO1 TAF8 TALDO1 TAMM41 TANGO2 TARDBP TARS2 TAT TBC1D23 TBC1D24 TBC1D2B TBCD TBCE TBCK TBK1 TBL1XR1 TBX19 TCAP TCF4 TCN2 TCTN1 TCTN2 TCTN3 TDP2 TECPR2 TEFM TF TFAM TFE3 TFG TFR2 TH THAP1 THG1L TIAM1 TIMM50 TIMM8A TIMMDC1 TINF2 TK2 TMEM106B TMEM126B TMEM163 TMEM165 TMEM216 TMEM222 TMEM237 TMEM240 TMEM63A TMEM63B TMEM63C TMEM67 TMEM70 TMPRSS6 TMTC3 TMX2 TNNC2 TNNT1 TNNT3 TNPO2 TNPO3 TOP3A TOR1A TOR1AIP1 TPK1 TPM2 TPM3 TPP1 TPP2 TRA2B TRAK1 TRAPPC10 TRAPPC11 TRAPPC12 TRAPPC4 TRAPPC6B TRAPPC9 TRDN TREM2 TREX1 TRIM2 TRIM32 TRIM37 TRIM8 TRIP4 TRIT1 TRMT10A TRMT10C TRMT5 TRMU TRNT1 TRPM3 TRPM6 TRPV4 TRRAP TSC1 TSC2 TSEN2 TSEN54 TSFM TSPOAP1 TSPYL1 TTBK2 TTC19 TTI1 TTN TTPA TTR TUBA1A TUBB TUBB2A TUBB3 TUBB4A TUBG1 TUBGCP2 TUBGCP6 TUFM TUSC3 TWNK TYMP TYROBP U2AF2 UBA1 UBA5 UBAP1 UBAP2L UBE2A UBE3A UBQLN2 UBR7 UBTF UCHL1 UFM1 UFSP2 UGDH UGP2 UGT1A1 UMPS UNC13A UNC45B UNC79 UNC80 UPB1 UQCC2 UQCRB UQCRC2 UQCRFS1 USP18 VAC14 VAMP2 VAPB VARS1 VARS2 VCP VIPAS39 VLDLR VMA12 VMA21 VMA22 VPS11 VPS13A VPS13C VPS13D VPS16 VPS33A VPS33B VPS35 VPS41 VPS4A VRK1 VWA1 WARS1 WARS2 WASF1 WASHC5 WDR26 WDR37 WDR45 WDR45B WDR62 WDR73 WDR81 WFS1 WNK1 WNK3 WWOX XK XPR1 XRCC1 XYLT1 XYLT2 YARS1 YARS2 YIF1B YIPF5 YWHAG YY1 YY1AP1 ZBTB18 ZBTB20 ZBTB47 ZEB2 ZFYVE26 ZMYND11 ZMYND8 ZNF142 ZNF335 ZNF526 ZNHIT3

Column: 13073_2025_1582_MOESM2_ESM.xlsx-Table_S7-Unnamed_2
Genes (1631): AAAS AARS1 AARS2 ABAT ABCA1 ABCA2 ABCB11 ABCB4 ABCB7 ABCD1 ABCD4 ABHD12 ABHD16A ABHD5 ACAD9 ACADM ACADSB ACADVL ACAT1 ACBD5 ACBD6 ACER3 ACO2 ACOX1 ACOX2 ACP5 ACTA1 ACTB ACTG1 ACTL6B ACTN2 ACVR1 ACVRL1 ACY1 ADA ADAM22 ADAR ADARB1 ADCY5 ADGRG1 ADNP ADPRS ADSL ADSS1 AFF3 AFG2A AFG2B AFG3L2 AGA AGK AGL AGMO AGO1 AGPS AGTPBP1 AGXT AHCY AHI1 AIFM1 AIMP1 AKR1D1 AKT1 AKT3 ALAS2 ALDH18A1 ALDH3A2 ALDH4A1 ALDH5A1 ALDH6A1 ALDH7A1 ALDOA ALDOB ALG1 ALG11 ALG12 ALG13 ALG14 ALG3 ALG6 ALG8 ALG9 ALKBH8 ALPL ALS2 AMACR AMFR AMN AMPD2 AMT ANGPTL6 ANK2 ANKRD11 ANKRD17 ANO10 ANO3 ANO5 ANXA11 AOPEP AP1G1 AP1S1 AP1S2 AP2M1 AP3B2 AP4B1 AP4E1 AP4M1 AP4S1 AP5Z1 APC2 APOA1 APP APTX ARF1 ARFGEF1 ARFGEF2 ARFGEF3 ARG1 ARHGEF9 ARID1A ARID1B ARL13B ARL6IP1 ARSA ARSB ARSK ARSL ARV1 ARX ASAH1 ASCC1 ASCC3 ASH1L ASL ASNS ASPA ASPM ASS1 ASTN1 ASXL3 ATAD1 ATAD3A ATCAY ATG7 ATIC ATL1 ATL3 ATM ATN1 ATP13A2 ATP1A1 ATP1A2 ATP1A3 ATP2A1 ATP2B1 ATP2B2 ATP5F1D ATP5F1E ATP5MC3 ATP5PO ATP6AP1 ATP6V0A1 ATP6V0A2 ATP6V0C ATP6V1A ATP6V1B2 ATP7A ATP7B ATP8A2 ATP8B1 ATRX AUH B3GALNT2 B3GALT6 B3GAT3 B3GLCT B4GALNT1 B4GALT1 B4GALT7 B4GAT1 BAAT BAG3 BAP1 BBS1 BCAP31 BCAS3 BCKDHA BCKDHB BCKDK BCS1L BICD2 BIN1 BLTP1 BMP6 BOLA3 BORCS8 BPTF BRAF BRAT1 BSCL2 BSN BTD C12orf57 C19orf12 C1QBP C2orf69 CA2 CA5A CA8 CACNA1A CACNA1B CACNA1C CACNA1D CACNA1E CACNA1G CACNA1I CACNA1S CACNA2D1 CACNA2D2 CAD CAMK2A CAMK2B CAMK4 CAMSAP1 CAMTA1 CAPN1 CAPN3 CAPRIN1 CARS2 CASK CASQ1 CASR CAT CAV3 CAVIN1 CBL CBLIF CBS CBY1 CC2D2A CCDC82 CCDC88A CCDC88C CCM2 CD59 CDK13 CDK19 CDKL5 CELF2 CEP290 CEP41 CEP85L CERS1 CERT1 CFL2 CHCHD10 CHCHD2 CHD2 CHD3 CHD4 CHD5 CHKA CHKB CHMP2B CHRNA2 CHRNA4 CHRNB2 CHST14 CHST3 CHST6 CHSY1 CIC CLCN1 CLCN2 CLCN3 CLCN4 CLCN6 CLDN5 CLN3 CLN5 CLN6 CLN8 CLP1 CLPB CLPP CLTC CNKSR2 CNNM2 CNOT9 CNPY3 CNTN2 CNTNAP1 CNTNAP2 COA6 COA7 COA8 COASY COG1 COG4 COG5 COG6 COG7 COG8 COL12A1 COL18A1 COL3A1 COL4A1 COL4A2 COL6A1 COL6A2 COL6A3 COLGALT1 COQ2 COQ4 COQ6 COQ7 COQ8A COQ8B COQ9 COX10 COX11 COX15 COX20 COX6A1 COX6A2 COX6B1 COXFA4 CP CPLANE1 CPOX CPSF3 CPT1A CPT1C CPT2 CRADD CREBBP CRELD1 CRLS1 CRPPA CRYAB CSF1R CSGALNACT1 CSNK2A1 CSNK2B CTBP1 CTC1 CTDP1 CTNNA2 CTNS CTSA CTSC CTSD CTSF CTSK CTU2 CUBN CUL4B CUX2 CWF19L1 CYC1 CYFIP2 CYP27A1 CYP2U1 CYP7B1 D2HGDH DAG1 DARS1 DARS2 DBH DBT DCAF17 DCTN1 DCX DDC DDHD1 DDHD2 DDX3X DEAF1 DEGS1 DENND5A DENND5B DEPDC5 DES DGUOK DHCR24 DHCR7 DHDDS DHFR DHH DHODH DHPS DHTKD1 DHX16 DHX30 DHX9 DIAPH1 DLAT DLD DLG4 DLL1 DMD DMXL2 DNA2 DNAJB2 DNAJB4 DNAJB6 DNAJC12 DNAJC19 DNAJC3 DNAJC30 DNAJC5 DNAJC6 DNM1 DNM1L DNM2 DNMT1 DOCK3 DOCK7 DOHH DOK7 DOLK DPAGT1 DPM1 DPM2 DPM3 DPYD DPYS DRP2 DST DYNC1H1 DYRK1A DYSF EARS2 EBF3 ECHS1 ECM1 EDEM3 EEF1B2 EFTUD2 EGR2 EHMT1 EIF2AK2 EIF2B1 EIF2B2 EIF2B3 EIF2B4 EIF2B5 EIF3F EIF4A2 ELAC2 ELOVL1 ELOVL4 ELOVL5 ELP1 EMC1 EMC10 EMD EML1 ENG ENO3 ENTPD1 EOGT EPG5 EPM2A EPRS1 ERCC4 ERCC6 ERCC8 ERLIN1 ERLIN2 ESAM ETFA ETFB ETFDH ETHE1 EXOC7 EXOSC3 EXOSC5 EXOSC8 EXOSC9 EXT1 EXT2 EXTL3 FA2H FAH FAM111A FAM111B FAM20C FAR1 FARS2 FARSA FARSB FASTKD2 FAT2 FBLN5 FBP1 FBXL4 FBXO11 FBXO28 FBXO7 FCSK FDFT1 FDX2 FDXR FGD4 FGF12 FGF13 FGF14 FGFR3 FH FHL1 FICD FIG4 FITM2 FKBP14 FKRP FKTN FLAD1 FLNA FLNC FLVCR1 FMO3 FOLR1 FOXG1 FOXP1 FOXRED1 FRMD5 FRRS1L FTCD FTH1 FTL FUCA1 FUS FUT8 FXN FXR1 FZR1 G6PC1 G6PC3 GAA GABBR2 GABRA1 GABRA2 GABRA5 GABRB1 GABRB2 GABRB3 GABRD GABRG2 GAD1 GALC GALE GALK1 GALM GALNS GALNT2 GALNT3 GALT GAMT GAN GARS1 GATA3 GATM GBA1 GBA2 GBE1 GBF1 GCDH GCH1 GCLC GCM2 GCSH GDAP1 GDAP2 GEMIN5 GFAP GFER GFM1 GFM2 GFPT1 GGPS1 GJA1 GJC2 GK GLA GLB1 GLDC GLI3 GLRA1 GLRA2 GLRB GLRX5 GLS GLUD1 GLYCTK GM2A GMPPA GMPPB GNAI1 GNAL GNAO1 GNAQ GNAS GNB4 GNB5 GNE GNMT GNPAT GNPTAB GNPTG GNS GOLGA2 GORAB GOSR2 GOT2 GPAA1 GPD1 GPHN GPRC5B GPT2 GRIA2 GRIA3 GRIA4 GRID2 GRIK2 GRIN1 GRIN2A GRIN2B GRIN2D GRM1 GRM7 GRN GSN GSS GTPBP2 GTPBP3 GUCY1A1 GUSB GYG1 GYS1 GYS2 H3-3A H3-3B HAAO HACD1 HACE1 HADH HADHA HADHB HAMP HARS1 HARS2 HAX1 HCCS HCFC1 HCN1 HCN2 HECW2 HEPACAM HERC2 HEXA HEXB HFE HGD HGSNAT HIBCH HID1 HIKESHI HIVEP2 HJV HK1 HLCS HMBS HMGCL HMGCR HMGCS2 HNRNPA1 HNRNPA2B1 HNRNPDL HNRNPR HNRNPU HPCA HPD HPDL HPS1 HRAS HS2ST1 HSD17B10 HSD17B4 HSD3B7 HSPB1 HSPB8 HSPD1 HTRA1 HTRA2 HYCC1 IARS2 IBA57 IDH2 IDH3A IDS IDUA IER3IP1 IFIH1 IGHMBP2 IKBKG IMPDH2 INF2 INPP5E INPP5K IQSEC2 IRF2BPL ISCA1 ISCA2 ISCU ISG15 ITGA7 ITM2B ITPA ITPR1 ITPR3 JAG1 JAG2 JAM2 JAM3 KANSL1 KARS1 KAT5 KAT6A KAT8 KBTBD13 KCNA1 KCNA2 KCNA3 KCNB1 KCNC1 KCNC2 KCNC3 KCND2 KCND3 KCNH1 KCNH5 KCNJ10 KCNJ11 KCNJ2 KCNK4 KCNMA1 KCNN2 KCNQ2 KCNQ3 KCNQ5 KCNT1 KCNT2 KCTD17 KCTD3 KCTD7 KDM4B KDM5C KIDINS220 KIF1A KIF1C KIF2A KIF5A KIF5C KIF7 KLC2 KLHL20 KLHL40 KLHL41 KMT2B KMT2D KMT2E KPNA3 KPTN KRAS KRIT1 KY KYNU L1CAM L2HGDH LAMA1 LAMA2 LAMB1 LAMC3 LAMP2 LARGE1 LARS1 LARS2 LBR LCT LDB3 LDHA LETM1 LFNG LGI1 LIAS LIG3 LIPA LIPT1 LIPT2 LITAF LMBRD1 LMBRD2 LMNA LMNB1 LMOD3 LNPK LONP1 LPIN1 LRPPRC LRRK2 LRSAM1 LSS LYST MACF1 MADD MAF MAG MAGT1 MAN1B1 MAN2B1 MANBA MAOA MAP1B MAP2K1 MAP2K2 MAP3K20 MAPK8IP3 MAPT MARS2 MAST1 MAST3 MAST4 MAT1A MATR3 MB MBD5 MBOAT7 MCCC1 MCCC2 MCEE MCM3AP MCOLN1 MDH2 MECP2 MECR MED11 MED12 MED13L MED17 MED27 MEF2C MEGF10 MFF MFN2 MFSD8 MGAT2 MGME1 MICOS13 MICU1 MINPP1 MIPEP MKS1 MLC1 MLIP MLYCD MMACHC MMADHC MME MOCS1 MOCS2 MOGS MORC2 MPDU1 MPI MPV17 MPZ MRE11 MRM2 MRPL3 MRPL39 MRPL44 MRPS2 MRPS22 MRPS23 MRPS34 MSMO1 MSTO1 MTCL1 MTFMT MTHFR MTHFS MTM1 MTMR2 MTO1 MTOR MTPAP MTR MTRFR MTRR MTTP MVK MYBPC1 MYCBP2 MYH14 MYH2 MYH3 MYH7 MYL2 MYMK MYO18B MYOD1 MYORG MYOT MYPN MYT1L NAA10 NAA60 NACC1 NADK2 NAGA NAGLU NAPB NARS1 NARS2 NAXD NAXE NBEA NCDN NDE1 NDRG1 NDST1 NDUFA1 NDUFA10 NDUFA12 NDUFA13 NDUFA2 NDUFA6 NDUFA9 NDUFAF1 NDUFAF2 NDUFAF3 NDUFAF5 NDUFAF6 NDUFAF8 NDUFB10 NDUFB11 NDUFB3 NDUFB8 NDUFS1 NDUFS2 NDUFS3 NDUFS4 NDUFS6 NDUFS7 NDUFS8 NDUFV1 NDUFV2 NEB NEDD4L NEFH NEFL NEK1 NEMF NEU1 NEUROD2 NEXMIF NFS1 NFU1 NGF NGLY1 NHLRC1 NIPA1 NKX2-1 NKX6-2 NOTCH1 NOTCH3 NOVA2 NPC1 NPC2 NPHP1 NPRL2 NPRL3 NPTX1 NR4A2 NRROS NRXN1 NSD1 NSDHL NSRP1 NT5C2 NT5C3A NTRK1 NTRK2 NUBPL NUDT2 NUP214 NUS1 OAT OBSCN OCLN OFD1 OGDH OGDHL OGT OPA1 OPA3 OPHN1 OPTN ORAI1 OSGEP OTUD6B OXCT1 OXR1 P4HTM PABPC1 PABPN1 PACS1 PACS2 PAFAH1B1 PAH PAK1 PANK2 PARK7 PARP6 PARS2 PAX6 PAX7 PC PCCA PCCB PCDH12 PCDH19 PCDHGC4 PCK1 PCYT2 PDCD10 PDE10A PDE2A PDE8B PDGFB PDGFRB PDHA1 PDHB PDHX PDK3 PDP1 PDSS1 PDSS2 PDXK PDYN PEPD PET100 PEX1 PEX10 PEX11B PEX12 PEX13 PEX14 PEX16 PEX19 PEX2 PEX26 PEX3 PEX5 PEX6 PEX7 PFKM PFN1 PGAM2 PGAP2 PGAP3 PGK1 PGM1 PGM2L1 PGM3 PHACTR1 PHGDH PHKA1 PHKA2 PHKB PHKG2 PHYH PI4K2A PI4KA PIDD1 PIEZO2 PIGA PIGB PIGC PIGG PIGH PIGK PIGL PIGN PIGO PIGQ PIGS PIGT PIGU PIGV PIGW PIK3CA PIK3R2 PINK1 PIP5K1C PITRM1 PLA2G6 PLAA PLAAT3 PLCB1 PLEC PLEKHG5 PLK1 PLP1 PLPBP PLXNA1 PMM2 PMP2 PMP22 PMPCA PMPCB PNKD PNKP PNP PNPLA2 PNPLA6 PNPLA8 PNPO PNPT1 POGLUT1 POLG POLG2 POLR1C POLR3A POLR3B POLRMT POMGNT1 POMGNT2 POMK POMT1 POMT2 POPDC1 POPDC3 POR POU4F1 PPA2 PPCS PPFIA3 PPFIBP1 PPOX PPP1R21 PPP1R3F PPP2R1A PPP2R3C PPP2R5D PPP3CA PPT1 PRDM12 PRDX3 PREPL PRKAG2 PRKCG PRKN PRKRA PRMT7 PRNP PRODH PRORP PRPF8 PRRT2 PRUNE1 PRX PSAP PSAT1 PSEN1 PSEN2 PSPH PTCD3 PTEN PTPN23 PTRH2 PTRHD1 PTS PUM1 PURA PUS1 PUS3 PYCR1 PYCR2 PYGL PYGM PYROXD1 QARS1 QDPR QRSL1 RAB11B RAB18 RAB3GAP2 RAB5C RAC3 RAI1 RALA RALGAPA1 RANBP2 RARS1 RARS2 RASA1 RBCK1 RBFOX1 RBP4 REEP1 REEP2 RELN RERE RETREG1 RFT1 RHOBTB2 RMND1 RNASEH1 RNASEH2A RNASEH2B RNASEH2C RNF113A RNF13 RNF170 RNF213 RNF216 RNF220 RNH1 ROGDI RORA RORB RPGRIP1L RPH3A RPIA RPS6KA3 RRM2B RTN2 RTN4IP1 RTTN RUBCN RXYLT1 RYR1 SACS SAMD9L SAMHD1 SAR1B SARS1 SARS2 SART3 SATB1 SATB2 SBF1 SBF2 SC5D SCAF4 SCAMP5 SCARB2 SCN10A SCN11A SCN1A SCN1B SCN2A SCN3A SCN4A SCN8A SCN9A SCO1 SCO2 SCYL1 SDHA SDHB SDHD SEC23B SELENON SEMA6B SEPSECS SEPTIN9 SERAC1 SERPINI1 SETBP1 SETD1A SETD1B SETD5 SETX SFXN4 SGCA SGCB SGCD SGCE SGCG SGSH SH3TC2 SHH SHMT2 SHQ1 SHROOM4 SI SIGMAR1 SIL1 SLC10A1 SLC10A7 SLC11A2 SLC12A5 SLC12A6 SLC13A3 SLC13A5 SLC16A2 SLC17A5 SLC18A2 SLC19A2 SLC19A3 SLC1A2 SLC1A3 SLC1A4 SLC20A2 SLC22A5 SLC25A1 SLC25A12 SLC25A15 SLC25A19 SLC25A20 SLC25A22 SLC25A24 SLC25A26 SLC25A3 SLC25A32 SLC25A36 SLC25A38 SLC25A4 SLC25A42 SLC25A46 SLC2A1 SLC2A10 SLC2A2 SLC30A10 SLC30A9 SLC32A1 SLC35A1 SLC35A2 SLC35A3 SLC35C1 SLC35D1 SLC37A4 SLC38A3 SLC39A14 SLC39A4 SLC39A8 SLC40A1 SLC44A1 SLC46A1 SLC52A2 SLC52A3 SLC5A1 SLC5A6 SLC5A7 SLC6A1 SLC6A19 SLC6A3 SLC6A5 SLC6A8 SLC9A6 SLITRK2 SMAD4 SMARCA2 SMARCB1 SMARCC2 SMC1A SMCHD1 SMPD1 SMS SNAP25 SNAP29 SNAPC4 SNCA SNX14 SNX27 SOD1 SORD SOX10 SOX6 SPART SPAST SPEG SPG11 SPG21 SPG7 SPR SPTAN1 SPTBN1 SPTBN2 SPTBN4 SPTLC1 SPTLC2 SQSTM1 SRD5A3 SS18L1 SSBP1 SSR4 ST3GAL3 ST3GAL5 STAB1 STAC3 STAG1 STAMBP STAT2 STIM1 STN1 STRADA STS STT3A STUB1 STX1A STX1B STXBP1 SUCLA2 SUCLG1 SUFU SUMF1 SUOX SURF1 SYN1 SYNE1 SYNGAP1 SYNJ1 SYT1 SYT2 SZT2 TACO1 TAF8 TALDO1 TAMM41 TANGO2 TARDBP TARS2 TAT TBC1D23 TBC1D24 TBC1D2B TBCD TBCE TBCK TBK1 TBX19 TCAP TCF4 TCN2 TCTN1 TCTN2 TCTN3 TDP2 TECPR2 TEFM TF TFE3 TFG TFR2 TH THAP1 THG1L TIAM1 TIMM50 TIMM8A TIMMDC1 TINF2 TK2 TMEM126B TMEM163 TMEM165 TMEM216 TMEM222 TMEM237 TMEM240 TMEM63A TMEM63B TMEM63C TMEM67 TMPRSS6 TMTC3 TMX2 TNNC2 TNNT1 TNNT3 TNPO2 TNPO3 TOP3A TOR1A TOR1AIP1 TPK1 TPM2 TPM3 TPP1 TPP2 TRA2B TRAK1 TRAPPC10 TRAPPC11 TRAPPC12 TRAPPC4 TRAPPC6B TRAPPC9 TRDN TREM2 TREX1 TRIM2 TRIM32 TRIM37 TRIM8 TRIP4 TRIT1 TRMT10A TRMT10C TRMT5 TRMU TRNT1 TRPM3 TRPM6 TRPV4 TRRAP TSC1 TSC2 TSEN2 TSEN54 TSFM TSPOAP1 TSPYL1 TTBK2 TTC19 TTI1 TTN TTPA TTR TUBA1A TUBB TUBB2A TUBB3 TUBG1 TUBGCP2 TUBGCP6 TUFM TUSC3 TWNK TYMP TYROBP U2AF2 UBA1 UBA5 UBAP1 UBAP2L UBE2A UBE3A UBQLN2 UBR7 UBTF UCHL1 UFM1 UFSP2 UGDH UGP2 UGT1A1 UMPS UNC13A UNC45B UNC79 UNC80 UPB1 UQCC2 UQCRB UQCRC2 UQCRFS1 USP18 VAC14 VAMP2 VAPB VARS1 VARS2 VCP VIPAS39 VLDLR VMA12 VMA22 VPS11 VPS13A VPS13C VPS13D VPS16 VPS33A VPS33B VPS35 VPS41 VPS4A VRK1 VWA1 WARS1 WARS2 WASF1 WASHC5 WDR26 WDR37 WDR45 WDR45B WDR62 WDR73 WDR81 WFS1 WNK1 WNK3 WWOX XK XPR1 XRCC1 XYLT1 XYLT2 YARS1 YARS2 YIF1B YIPF5 YWHAG YY1 YY1AP1 ZBTB18 ZBTB20 ZBTB47 ZEB2 ZFYVE26 ZMYND11 ZMYND8 ZNF142 ZNF335 ZNF526 ZNHIT3
